Paper: PMC10967474
Gene lists read by software from the paper's tables and supplementary files (Rummagene). Names were converted to human gene symbols, whatever the organism studied; row order is not kept.

Column: jciinsight-9-174097-s146.pdf-1-Canonical_pathway_P-value_Proteins
Genes (14): MYC, TLR2, PRKCB, SPHK1, FN1, GDF2, PRSS2, IL1B, GDF15, PRKCA, HIF1A, JAK2, GRB2, CASP3

Column: jciinsight-9-174097-s146.pdf-2-ALB
Genes (20): C4A, FGA, SERPINA5, PLG, F2, F5, SERPINE1, PF4, SNCA, C1R, IL1A, PLA2G2E, TFPI, APP, BDNF, KLK3, FGG, FGB, MAPT, PDPK1
